Gene lists read by software from the paper's tables and supplementary files (Rummagene). Names were converted to human gene symbols, whatever the organism studied; row order is not kept.

Genes (796): OAT, RAB6B, NUAK1, TM2D2, SPATS2L, DNAJA2, NME1, WASF1, SLITRK1, TSPAN33, FSTL5, TARBP1, SLC30A3, CDH10, MNAT1, AMPH, EHD3, BEND6, CAMLG, ATP6V1B2, STX6, PIGZ, COX7A2L, ATP6V1H, PGAM4, EIF3M, NTNG1, PNMA2, ARHGEF7, UCHL5, BMERB1, SCG3, ATP6V1E1, FXYD6, PGAP1, ACSL3, TPI1, CD83, PCYOX1L, TPGS2, CNIH3, TBC1D9, CHGA, TAFA2, KIF5A, TBCA, HES4, CCSER2, RDX, NELL1, NLK, TCERG1L, HLF, NPM2, SSX2IP, COL5A2, MAP3K10, SETDB2, SERPINI1, LRRC4C, ATP6V1D, GNPDA2, SLC25A12, CHN1, GGCT, WDR54, RAB11FIP2, CDK5R1, MRPS27, SH3GL1, SEH1L, BMPER, CACNG3, LNX1, SNURF, RIMBP2, ARCN1, FAM216A, RCAN2, GPR137C, FBXO41, ANKMY2, OSBPL10, PGAP4, CISD1, NDUFAF5, ADCY1, NPTX2, GSKIP, STAMBPL1, MOB4, MYH10, TANC2, PSMG1, PLCXD3, SYAP1, LRRC49, CHMP4B, GAD2, PTPRO, NDUFAB1, KLHL12, CDC16, SCN2B, ARMCX5, NAPB, NBEA, ZNF771, HMGCS1, SKP1, NEXMIF, NRCAM, CKMT1A, CNTN3, COPG1, KCND2, SUB1, NT5DC3, ARMCX4, CADPS, PCDH19, REEP1, ATP2B3, CHCHD6, SEMA4F, NDRG4, ZFAND5, STEAP2, APOO, SLC25A4, FAM174A, ATP6V1F, TLE2, TUSC3, ATP2B1, KIAA0319, RWDD2A, STRAP, APPBP2, PJA2, SYT1, TMEM130, AIG1, KRAS, POLR1B, FBXO28, GPR83, KCNK12, RAD23B, ARHGAP20, BCAT1, ST6GALNAC5, KLC1, CALM1, SATB2, SLC4A1AP, BSN, PCDH8, PRKCB, DNAJC12, MRPL32, POU6F1, AZIN1, MATK, TMSB10, MTMR7, ZCCHC12, VRK1, TRAPPC4, ARPC1A, SLC7A14, STMN4, FAM20B, CMSS1, HSCB, THYN1, GOT1, VSTM2L, YTHDC2, N4BP2L1, SST, PCMT1, ATP2B2, ADAM23, CPNE4, VDAC1, DNAJC10, FAM135B, ANKRD13C, EAPP, KLHL28, STRIP2, CDC40, PTDSS1, TUBGCP5, EPB41L3, HOMER1, SCG5, PFDN4, GABBR2, INSM2, ISCU, RRAGB, ACTR10, PPL, DSTN, HNRNPA0, UBE2V2, RGS7BP, RALYL, PPM1H, NREP, PRKAR1B, PARM1, SMAP2, NAV3, CDH12, PAFAH1B1, TMEM151B, YPEL1, GNG2, TOX, CHL1, MYT1L, THY1, EIF1B, PIGX, AK5, ATAD1, PRPS2, TMEM132B, RIC3, GDAP1, CRYM, IFT54, BZW2, PDHX, GLRA2, ARF3, SH3GL2, CAPRIN2, KCTD8, AP3S1, DYNLT2B, C12orf76, ATP1B1, EEIG2, LRRC73, FBXO21, MAGI2, NMNAT2, CYP2C8, PPP1R3C, RTN1, LIN7B, RAB3GAP2, ATP2B4, FKBP1B, HSP90AB1, SCAP, DUSP28, ZNF25, DDX10, REEP5, FCRLB, VSNL1, LINGO1, CADM2, DGCR6L, CAP2, THNSL1, KCNS2, TUBB2A, PRKCE, ABLIM2, BEX5, CYRIB, CARTPT, GNAQ, TMX3, TSPYL1, SLC9A6, RUNDC1, POP7, TERF2IP, AUH, ATP5MG, COX7B, PNMA8A, NDRG3, MRAP2, ST8SIA3, DGKB, ATCAY, ERH, CCNH, PRC1, ACVR2A, QPCT, RBP4, SLC35D4, ERICH3, TTC33, STRBP, SV2B, SCOC, PAK6, ATP6V1C1, TCEAL1, INA, TAC1, APBA2, TRO, CACNA2D3, KLHL9, AP1S1, TUBA4A, SNX10, APMAP, CDH13, DCAF6, FUNDC1, FHL2, BLZF1, DNM1L, KCNB2, ZNF385B, SCN1A, PITPNB, ABHD8, PRPS1, KIAA0513, GRM8, RAB6A, SLITRK5, GRIA2, SLC35A1, ARHGEF9, PRDX2, B3GALNT1, RIT2, SLC30A9, PDE1A, ATP5MJ, VPS35, ANO3, AP3M2, VMA22, NPTX1, DNM3, TMEM121B, CRH, SYNJ1, NCKAP1, LMTK2, SMYD3, FGF12, TUBA1B, ADCYAP1, NOMO1, FBXL2, RASL11B, SMYD2, FHOD3, PPP1R2, RNF175, NNAT, GSPT2, CHMP1B, CMAS, FBXO34, SEZ6L2, DOK6, SERP2, ELOVL4, GPR22, PKIA, AUNIP, LANCL2, DYNLT3, DDT, ACYP2, CITED2, CDO1, PLCB1, WDR7, FAR2, CYP4X1, PPP3R1, MEF2C, CDK5, RYR2, LRRN3, COX6B1, ZDHHC23, TIPRL, ATP6V1G2, MAP2K4, TNFRSF21, GABRD, PFKM, R3HDM1, VIP, DTD1, TLCD4, TAGLN3, LRPPRC, MAP1B, PEX11B, USP10, SLC6A15, EID2, WDR47, RAB15, ASNS, UBE2M, CAVIN1, OGDHL, LZTFL1, EGR3, RRAGA, JAZF1, LMO4, PUM2, LDB2, MAL2, PRMT8, BRSK1, BEX4, ITFG1, ATP5PD, IPO5, BTBD8, ENO2, RTCA, EPS15, MTMR12, FBXO3, SDHA, GABARAPL1, NRN1, GLRX, LRFN2, MICAL2, PAK1, GAD1, HS6ST2, MYADM, COX6C, ABCC12, STX12, PJA1, RSPO2, CA10, STK36, C1orf53, SMIM43, GLS, CCNC, CEP15, NEUROD6, BEX1, TUBB3, IMP3, RIMS1, DUSP14, CUX2, SYT4, TOMM20, PAM, DACH2, GPRASP3, TTC19, CREG2, SNAP91, SPOP, TUBB, EIF4E3, REPS1, CCK, SLC12A5, CLTA, PABPC1L2B, CERS6, NDFIP1, STXBP1, MAP3K9, UCHL1, CAMTA1, CBLN4, NME5, BEX2, TSPYL5, MAPK6, SLC17A6, XKR4, RGS7, YWHAZ, CAMKV, VGF, STXBP5, LRFN5, PPP1R14C, PISD, ELMOD1, SCN3B, STMN3, DCUN1D3, C11orf87, NUDT21, PCLO, MYCBP2, NAP1L2, GABRB3, RAN, HEATR5B, MCF2, ARHGEF3, KLK7, PCSK1, SHANK2, OXCT1, PTH2R, FRMPD4, TRAP1, CAND1, RPL14, SGIP1, UBA5, HPCAL4, CHRM3, SLC25A44, MSRA, PHF14, PPT1, C17orf58, HSPB3, ISCA1, PPP3CB, TRAPPC11, TUFT1, ACTR2, SYN2, PDCD2L, NECAP1, LSM11, GALNTL5, NEFH, SYT13, DNAJA4, PTPRN2, CDH8, SCHIP1, BCL11A, STAU2, RNF38, PPP1R12A, ARMCX1, NDEL1, AASDHPPT, CACNB2, NUDT11, BTBD10, KIF3C, GFPT1, FGF9, NRIP1, PREP, AGK, MAPK9, THOC7, UQCC1, MTPN, CHSY3, PNCK, NFU1, HCN1, ANAPC13, DNAJC19, GABRA1, STAM, FKBP1A, HOPX, NPTN, NDUFB5, TXNL1, MTERF3, LIAT1, ITPR1, GOPC, TRIB2, ATPAF1, FOXJ3, PTGFRN, ZNF184, RBM11, OSBPL8, TMEM132D, PIK3CB, ARL3, RUNDC3A, FLRT3, ASTN1, GRIN2A, B4GALT6, FAM3C, RAB2A, RMI2, RPRML, GPRASP2, RAPGEF2, PGAM1, TOR1A, NAP1L5, NOS1AP, ACRV1, MICU1, COXFA4, GABRG2, C1orf216, BSCL2, DHX29, KIF3A, NRXN1, SLC35B4, C5orf22, SLC8A2, VSTM2B, KHDRBS3, CALM2, SLC20A1, FBXL16, NEFM, SULT4A1, ZNF223, TSNAX, RNMT, YWHAG, CRBN, COX5A, DYNC1I1, PSMD1, NETO2, TM2D3, CRACDL, ZNF786, C2orf80, PNMA1, CALM3, ATL1, KCNK1, TESPA1, SRRM4, SNAP25, PFDN1, NOVA1, GABRA2, ZFHX2, SCG2, PTPN4, C14orf132, PPIAL4A, TMEM158, FAXC, RAP2A, RANBP6, NPY, MOAP1, GNG3, MPPED2, MFSD6, JPT1, NUBPL, SUSD1, RPH3A, ARRB1, DMXL2, CFAP36, PDE4D, CCDC85A, DCLK1, MAP2K1, ATRNL1, HIVEP1, TLL2, PGRMC1, ANXA7, NOL4, KCNIP4, RPA3, DDX24, STMN2, ANXA6, DLGAP2, FGFR1OP2, ATP2A2, PPP1R9A, PGBD5, KHDRBS2, G3BP2, WASL, KRT222, NSF, TRIM37, FAM81A, MDH2, KCNV1, SORBS2, ZNF365, FABP3, VPS36, NGRN, OLFM3, CHGB, OPA1, FAM241B, UBE2E2, HABP4, STAT4, SLC25A46, ATP1A1, NDFIP2, COPS8, LYPD1, TTC9, OLFM1, ATP5MC3, ARL1, SNRPN, DDX25, PIGB, PFN2, LONRF2, KBTBD6, ENC1, NECAB1, CCKBR, ATXN3, TMEM14A, DLD, PKNOX2, CS, MRPS30, NCALD, BASP1, GOT2, CEP41, SLC25A14, PLK2, NDUFB6, CBLN2, KIFAP3, KPNA1, TUBB4B, UQCRH, ARF4, RNFT2, RANBP1, PDIK1L, SRD5A1, PTPRT, ELAVL4, DDX27, XK, NKIRAS1, TLN2, COL24A1, COPS3, DLX1, FZD3, SSTR2, ZC3H3, TBR1, ENTPD3, MRPS21, GRM1, PNMA8B, RIMS3, TMEM178A, ELAVL2, ARPC5L, TMOD2, PDHB, TXNDC16, NNT, TDRD9, NCBP1, LDOC1, PDCD6, RNF41, CELSR2, STXBP5L, TCEAL2, EID1, OXR1, ASNSD1
Column: 41598_2025_88134_MOESM1_ESM.xlsx-Supplementary_Table_4-Supplementary_Table_4-809_disease-associated_genes

Genes (39): TUBB3, COX6C, PSMD1, MAP2K1, KLC1, KIF5A, NDUFAB1, PIK3CB, COXFA4, CDK5, COX5A, CHRM3, PPP3CB, GNAQ, NDUFB6, TUBA4A, CALM2, TUBB, SDHA, TUBA1B, CALM1, FZD3, MAPK9, COX6B1, UQCRH, GRIN2A, CALM3, ITPR1, KRAS, VDAC1, ATP2A2, COX7A2L, COX7B, NDUFB5, CDK5R1, PLCB1, TUBB2A, SLC25A4, PPP3R1
Column: 41598_2025_88134_MOESM1_ESM.xlsx-Supplementary_Table_5-Supplementary_Table_5-39_overlapping_genes

Paper: PMC11785788
